Paper: PMC5543290
Source: Rummagene, which extracts columns of genes from supplementary tables. Genes are given as human symbols even where the study used another organism, and not in the table's order.

Column: fimmu-08-00930.nxml--Cytokine
Caption: human NKPs, which can exclusively differentiate into NK cells, have been clearly defined as Lin−CD34+CD38+CD**1**  The receptors, signaling pathways, and knockout phenotypes of cytokinesSCF (KL)FLT3L (FL)IL-3IL-7IL-15IL-2IL-12IL-18IL-21IL-10TGF-β
Genes (6): IL3, IL7, IL15, IL18, IL10, IL2
